Paper: PMC9946931
Source: Rummagene, which extracts columns of genes from supplementary tables. Genes are given as human symbols even where the study used another organism, and not in the table's order.

Column: 41598_2023_30260_MOESM2_ESM.xls-Supplementary_Table_S1-Unnamed_19
Caption: 12 genes related to femoral head necrosis were discovered (p < 0.01) (Supplementary Table **S1**)  Supplementary Information 2
Genes (12): PRR5L HLA-DQB2 DNAH11 FOXA1 BDP1 CACNA1H RPS6KA2 VWF SIGLEC1 SSTR5 SCGB1D2 UGT3A1

Column: 41598_2023_30260_MOESM7_ESM.xlsx-Supplementary_Table_S6-Supplementary_Table_S6_Proteins_that_can_interact_with_candidate_genes_were_queried_by_HPRD
Caption: genes were selected. In HPRD, 220 pairs of protein interactions were obtained (Supplementary Table **S6**)  Supplementary Information 7
Genes (32): HTT RPS6KA2 SLC24A1 BDP1 PODXL CD8B REG3A LFNG SCGB1D2 HCRT FCGR2A SOX8 PRDM1 MPRIP SUFU BAHD1 SSTR5 VWF HAVCR1 FOXA1 SIGLEC1 MTCH2 GPX1 NDUFV2 CLEC11A CACNA1H TLX1 CASP5 MUC16 PACS2 ECM1 FGA

Column: 41598_2023_30260_MOESM7_ESM.xlsx-Supplementary_Table_S6-Unnamed_1
Caption: genes were selected. In HPRD, 220 pairs of protein interactions were obtained (Supplementary Table **S6**)  Supplementary Information 7
Genes (216): DRD2 MAPK3 NLRP1 F13A1 MAX LGALS1 TNR TCERG1 BAD TNFRSF11B PFN2 SHC1 MAP2K1 TRHDE SCGB2A2 NPFFR2 CASP6 MAGI1 ANXA3 PKD2 CORT PIAS4 GP1BA UTF1 SYMPK AP2A2 CDH5 CRMP1 PIK3R1 HCRTR1 ZDHHC17 FN1 NHERF2 OPTN EGR2 PRPF40B NCOA3 THBS1 PIAS1 GLIS3 ZNF446 ADCY10 TUBB UBE2K FGB RERE MID1IP1 CD8A GP6 RBPJ TRAF2 CD3D SST LYN TLE1 KHDRBS3 SYK STK36 PPP1R12A NID1 HRG ESR1 KITLG CEP126 HSPA5 RASA1 UTP14A CNGA1 PACSIN1 HYPK LAT MSLN GLI2 NCOR1 FURIN CSNK2A1 PRRC2A CREBBP HIP1R POLR3F SSTR1 SAP18 SP1 SETDB1 SHANK1 ATXN1 REST SUMO1 TLE5 LAMTOR3 PDK2 YWHAG TGM2 CASP3 TRIP10 GLI1 IRF4 MTSS1 EGFR HHEX HNRNPA1 SP110 POU5F1 ELP1 PARD6B TAF4 PPP1CB SDC2 NFIC MED31 SEMA4A PPP1R12C PEX5 CHD3 NR5A1 PLAT MUC1 TCF12 HCK UBQLN4 FYN HIP1 BEGAIN BLK GRB2 MAPK1 ABL1 F8 XRCC6 POU3F3 COL1A1 YWHAB LGALS3 MAP3K10 PARD6A SH3GL3 AKT1 NOTCH1 GIT1 ABL2 SELL QPRT ZNF764 ADAMTS13 COL1A2 TP53 CBS NOTCH2 GOPC FGG FEZ1 SERPINF2 SAP30 SH3GLB1 MEIS1 DVL3 ATN1 MEGF10 ZBTB43 ZNF263 PAX3 DLX5 HCRTR2 MDFI TLE2 CASP5 SERPINA5 HMGA1 FBLN1 PEX26 PKNOX1 FICD OLIG2 SETD2 DLG4 REG1A F8A1 HAP1 SPN PPHLN1 F2 DVL2 PPP2CA TBP ITGA2B CTBP1 RB1 KRTAP4-12 H2AP ZNF219 GPRASP2 ST3GAL4 GNG2 RHOA PDZK1 TPR CRP GAPDH KAT5 AR H3-4 CREB1 GLI3 ITGB3 RNF19A SIN3A KCNMA1 BTRC PRPF40A CASP1 HSPG2 JUN CALR L1CAM CEBPA RCN3

Column: 41598_2023_30260_MOESM8_ESM.xlsx-Supplementary_Table_S7-Supplementary_Table_S7_Proteins_that_can_interact_with_candidate_genes_were_queried_by_HTRIdb
Caption: (Supplementary Table S6). In HTRIdb, 615 pairs of protein interactions were obtained (Supplementary Table **S7**)  Supplementary Information 8
Genes (41): SUFU ECM1 SSTR5 CACNA1H FCGR2A MTCH2 CASP5 HAVCR1 SIGLEC1 CCDC97 DNAH11 BDP1 VWF MPRIP LFNG AHNAK2 CD8B PACS2 PODXL PRDM1 BAHD1 RPS6KA2 GPX1 FGA HCRT PRR5L FOXA1 HTT QRICH2 SLC24A1 ZNF462 NDUFV2 REG3A CYP4F2 SOX8 TLX1 MUC16 CLEC11A TNRC18 SCGB1D2 ARHGAP44

Column: 41598_2023_30260_MOESM8_ESM.xlsx-Supplementary_Table_S7-Unnamed_1
Caption: (Supplementary Table S6). In HTRIdb, 615 pairs of protein interactions were obtained (Supplementary Table **S7**)  Supplementary Information 8
Genes (563): ZNF655 SYP BZW2 MDFI PPP1CC F8A2 LDOC1 FEZ1 ARHGAP24 DLD HDX DRD2 TCERG1 PKD2 DLAT F2 SETDB1 PPARG PPHLN1 SYVN1 DLX5 PDK2 MID1IP1 TUBB DCTN2 ITPR1 MUC1 TPP1 PARD6B SUMO2 SRGAP2 MAPKAP1 H3C15 PIK3R1 UBA52 HK1 REST SRRT SELL SUPT5H SREBF2 GNB2 GAPDH ZMYND8 SLC25A12 CRMP1 TPI1 SHC1 BTRC BEGAIN BASP1 NID1 STK36 EEF1A2 RNF20 KPNB1 CKM ST3GAL4 HYPK EPB41L1 ZNF747 FOS EIPR1 BARD1 RACGAP1 AR H3C14 GTF3C3 HIP1R YWHAZ FYN UQCRH BAZ1A APBB2 IMMT CAVIN1 CORT EEF1A1 SRGAP3 ATP5PO CSNK2B UBQLN4 EEF1G SST TUBG1 PPP2R5A STIP1 HBB KLK6 LDHA CBL LAMTOR3 OPCML ZNRD2 CNGA1 FNBP4 PRPF40B MAGEA3 SCGB2A2 LGALS1 DNAJC21 SAP18 SYN2 NDUFB9 DPYSL3 JUN GPM6A MT-CO3 THBS1 ABL1 CBS CENPV CDH5 NFKB1 KAT5 CLTC NDUFA13 RPS27A NFIC SOD1 NLRP1 KAT7 ZNF91 SYT2 THY1 PPA2 PIAS4 VDAC2 HSPA5 PPL DNAJC11 RB1 AMPD1 RPS6 MTSS1 CTBP1 SH3GLB1 KDM1A SRGAP1 CASP6 PASK PRKCE GP6 COL1A1 TGM2 SERPINF2 KHDRBS2 PSMD4 SRP9 PAX3 MAP3K10 TAL1 DPYSL2 CUL2 TRAFD1 SORBS1 TLE5 SNAI1 SH3GL3 NDUFA9 F8 ATG5 LARP1 NDUFA8 CRP DDB1 SUMO1 ADD3 PRPF40A SLC1A2 FGB ABL2 HSP90B1 GDF9 RBPMS HLA-DQA1 EEF1D NDUFS2 APOA1 ONECUT1 SP3 TP53 LYN PLIN4 SLC25A3 OLIG2 CHCHD3 COX6B1 ZFYVE19 DNM1 AP2A2 TRHDE PKM LDHAL6A SYK BCAP31 SASH1 SERPINA5 FLNB PPP1R12C PDE1A CDH13 OSTF1 ELP1 LAT GLI2 ZBTB16 ATP5F1D HHEX HDAC1 ZHX1 SAP30 ENO1 EHMT2 L1CAM ZNF764 PIBF1 LUC7L HNRNPC PTK6 KCNMA1 TNFRSF11B VDAC1 FBN2 ATP1B1 ALDOC DVL2 ESR1 XRCC6 HADHA NTM MRE11 ODF2L PPP2CA KITLG PRNP MAGEB2 AOC3 HIP1 HCK WDFY3 CHUK FICD F8A1 UQCRC2 HSPG2 PLAT NDUFV2 CHMP4B BRD7 SPN NDUFS5 MSLN CDC42 ZBTB43 GRB2 ACADL P4HA1 YTHDC1 MIS12 TLE1 RIPK3 IKBKB CEP126 CLK1 PANK2 RAC1 SYMPK LUC7L2 CHCHD2 HSPD1 RICTOR HDAC7 ZNF219 RRAGD HSD17B10 YWHAQ JAKMIP1 PEX26 WDR91 PRKCA NCK1 PPP2CB ATG12 NDUFS1 ZDHHC17 ZNF33B FBLN1 YWHAB ALPL MAPK3 CD36 LRP12 DNAJC4 SYT1 COX5B POU5F1 ASPH TPR CACNA2D1 SUV39H1 PARD6A MTOR BLK HAX1 FOXA2 IRF4 YWHAG TSHZ3 HAP1 FURIN TRAF2 DYNC1H1 NUP58 DNALI1 CNP MTUS1 H2AP CD3D PIK3R2 GADD45G WAC GP1BA PABPC4 CBX5 MPDU1 HOXC11 UBC TLE2 MDH1 NHERF2 RNF19A ATXN1 ATN1 MAPK1 ADAMTS13 SLC25A11 PTN AMFR UTF1 RHOA ALDOA SUMO3 COX6C BAIAP2 HCRTR2 RCN3 KRTAP4-12 RERE GNB1 ZNF512B EGR2 TACC1 CASP3 MAP3K3 POU3F3 MAP2K1 PLP1 CNTN1 PQBP1 WBP4 PEX5 EPB41 LDHB VDAC3 MEIS1 ANXA3 SHANK1 BAD SNAP25 MAPK14 TOGARAM1 ADCY10 SLC6A1 IMPDH2 NEGR1 F8A3 OPTN EHMT1 NPFFR2 LGALS3 CREB1 TADA3 VIM CEP63 UTP14A EGFR F13A1 CCDC88A KPNA2 UBE2K ENO3 SETD2 QPRT NEUROD1 NDUFS3 DLG4 MAP1LC3A MACO1 CTNNB1 CCT8 NUB1 KHDRBS3 DOCK11 FN1 PSMD7 HCRTR1 MED31 COPB1 PKNOX1 JPT1 UQCRC1 NPTN UBAC1 NUP98 NCOR1 CPT1B CD8A MKRN2 ZNF263 NDUFV1 NDUFA2 ZNF675 CSNK2A1 CD59 VCP ARRB1 SIN3A PPP1R12A TBP HDAC2 BRAF TAGLN CLASP1 MAGEH1 HRG TAF4 CALR PPP1CB GOPC MT-CO2 PFN2 JPH2 RNF40 DOCK9 REG1A TXNDC11 CEBPA SQSTM1 ITGAV GLI3 ZNF133 RASA1 CUL5 H3-4 ALB H3C13 SDC2 PRMT2 KRT18 COX6A1 SP1 SRC PRRC2A ITGA2B PACSIN1 KLF11 GNG2 AKT1 COL1A2 ETFB MTX2 NBR1 DVL3 EZR KPNA3 SFN AGAP2 HMGA1 PDZK1 KDM5B SEMA4A NDUFB10 NAPB GNAZ PDIA4 MOG RBPJ MAGI1 API5 NAA38 LANCL1 PRMT7 MYC SOCS4 AGO2 POLR3F NR5A1 MED15 SFXN3 MAP1LC3B LSAMP TNR STX1A SIRPA GRAP DLST PIAS1 ECH1 GPRASP2 PRMT5 TCF12 ZNF446 STXBP1 APBB1 NOS3 SPTAN1 NCOA3 HSPA8 IKBKG KAT2B CYC1 CREBBP NOTCH1 GLI1 TRIP10 CS NOTCH2 GFAP GLIS3 HTT STX1B TANK PIK3R3 MLST8 USP9X MEF2D PHB2 DNM2 CASP1 RAB3D FLNC DNAJA3 CCT6A MAX CA4 SP110 FGG CHD3 HNRNPA1 ARMCX2 ATG16L1 GNAO1 TPH1 GIT1 DIRAS2 MEGF10 NEFL COX5A UBB RARA ARHGAP25 ITGB3

Column: 41598_2023_30260_MOESM3_ESM.xls-Supplementary_Table_S2-Unnamed_7
Caption: related to femoral head necrosis were discovered (with a frequency > 15%) (Supplementary Table **S2**)  Supplementary Information 3
Genes (24): HTT ARHGAP44 CLEC11A ZBTB7C MPRIP ASPN ARHGEF10L PODXL ECM1 ZNF462 CCDC177 FNDC1 SUFU STAG3 PRRT4 ARSD USF3 GPX1 SOX8 GXYLT1 TNRC18 LFNG MTCL2 GON4L

Column: 41598_2023_30260_MOESM6_ESM.xlsx-Reported_Gene-Unnamed_7
Caption: in the same location in 12 patients, all of whom were heterozygous (Supplementary Table **S5**)  Supplementary Information 6
Genes (11): MTHFR MMP24 MMP8 SOX9 COL2A1 MMP25 MMP19 MMP10 MMP7 MMP21 MMP20
